Source: Rummagene, which extracts columns of genes from supplementary tables. Genes are given as human symbols even where the study used another organism, and not in the table's order.

Genes (13): CPS1, NR2E3, DHFR, PFKFB3, SLC2A1, SLC1A5, AKT1, PKM, MDH2, LDHA, FASN, MGLL, PGAM1
Column: thnov15p0155.nxml-Table_2-Target

Paper: PMC11667227
